Paper: PMC8085601
Source: Rummagene, which extracts columns of genes from supplementary tables. Genes are given as human symbols even where the study used another organism, and not in the table's order.

Column: fcell-09-626708.nxml--Enzyme
Caption: catabolic gene expression programs in cartilage are instrumental in determining chondrocyte fate and functions (**Tables 1**)  Histone-modifying enzymes serve as writers to regulate chondrocyte fatep300/CBPp300/GCN5GCN5GCN5 (KAT2A)SETDB1 (ESET)GLP (Ehmt 1)PRDM3, PRDM16SUV39H1DOT1LAsh1IKMT2DSETD1ASETD2EZH2EZH1 and EZH2NSD1NSD2CARM1/PRMT4PRMT5
Genes (10): NSD2, SUV39H1, KMT2D, DOT1L, SETD2, SETD1A, EZH2, KAT2A, NSD1, PRMT5
